Paper: PMC2995726 (part 1 of 2)
Gene lists read by software from the paper's tables and supplementary files (Rummagene). Names were converted to human gene symbols, whatever the organism studied; row order is not kept.

Column: pone.0014176.s001.xls-C-MS-p-value
Caption: signatures and their corresponding clustered heatmaps, while detailed listings are provided in supporting information **Table S1**  Signature Control - MS. Heatmap and annotation for the C/MS signature. Probe Ids, expression values, hitting set annotation, and gene annotations are given.(1.08 MB XLS)  Click here for additional data file
Genes (110): ABI1, ADIPOQ, ALDH5A1, ANK3, APOOL, ASCC1, ATP5ME, BNIP3L, BRD7, CA2, CAPZB, CASP8, CCR9, CD53, CDC34, CHSY1, CYP11A1, DNAJC7, EID2, EIF1B, EIF4EBP2, ELP2, ERH, EXOSC1, FABP5, FKBP5, FRAT2, GNAL, GNL2, GOLM1, H1-2, H2BC21, HINT2, HIPK2, KLF13, KRAS, LAMP2, LEAP2, LIMS1, MAP1LC3B, MARF1, MKRN1, MRPL39, MSL3, MTIF2, MTPN, MYSM1, NCOA4, NF1, NFE2, NLGN2, NR2C2, NUAK2, NUDT2, ODF2L, OTUD1, PAK2, PARP2, PCBP2, PCDHGA10, PIM1, POC1B, PPM1D, PPP3R1, PPP6R2, PTBP3, PTRH2, RAB7A, RAC2, RAD50, RARS2, RBBP6, RCSD1, RHD, RHOA, RNF139, RPAIN, RPL10A, RPL12, RPL39, RPS17, RPS21, RPS25, SARNP, SCYL1, SERTAD2, SIRPA, SLC25A39, SPRY2, SSH2, STK40, TACC3, TPRKB, TRAPPC4, TRIML1, TSC22D1, TSG101, TUBA1A, USP45, XRCC6, YBX3, YPEL2, YWHAB, ZFP36L1, ZFYVE21, ZMYND19, ZNF106, ZNF346, ZNF613, ZNF740

Column: pone.0014176.s001.xls-C-MS-Unnamed_167
Genes (108): ABI1, ADIPOQ, ALDH5A1, ANK3, ARMH1, ASCC1, ATP5ME, BNIP3L, BRD7, CA2, CAPZB, CASP8, CCR9, CD53, CDC34, CHSY1, CYP11A1, DNAJC7, EID2, EIF1B, EIF4EBP2, ELP2, ERH, EXOSC1, FABP5, FKBP5, FRAT2, GNAL, GNL2, GOLM1, H1-2, H2BC21, HINT2, HIPK2, KLF13, KRAS, LAMP2, LEAP2, MAP1LC3B, MARF1, MKRN1, MRPL39, MSL3, MTIF2, MTLN, MYSM1, NDUFAF7, NF1, NFE2, NLGN2, NR2C2, NUAK2, NUDT2, ODF2L, OTUD1, PAK2, PARP2, PCBP2, PIM1, POC1B, PPM1D, PPP3R1, PPP6R2, PTBP3, PTRH2, PTRHD1, RAB7A, RAC2, RAD50, RARS2, RBBP6, RCSD1, RHD, RHOA, RNF139, ROMO1, RPAIN, RPS17, RPS21, RPS25, SARNP, SCYL1, SERTAD2, SIRPA, SLC25A39, SPRY2, SSH2, STK40, TACC3, TPRKB, TRAPPC4, TRIML1, TSC22D1, TSG101, TUBA1A, UQCC2, USP45, XRCC6, YBX3, YPEL2, YWHAB, ZFP36L1, ZFYVE21, ZMYND19, ZNF106, ZNF346, ZNF613, ZNF740

Column: pone.0014176.s004.xls-Signatures-Unnamed_9
Caption: with combined summary, listing and overlap with the companion study signatures in supporting information **Table S4**  (α,β) k-feature set summary statistics. Summary statistics of the (α,β) k-feature set selection process for each of the signatures and combined listing of all signatures, showing over or under expression and signature overlap. Overlap with the signatures in the companion study are also given.(0.52 MB XLS)  Click here for additional data file
Genes (524): AAMP, ABCB6, ABCC4, ABCF3, ABI1, ACSL4, ACTR3B, ADAM17, ADIPOQ, ADIPOR1, AGO4, AIFM3, AKR1C4, ALDH4A1, ALDH5A1, ALPK2, ALPL, AMDHD2, ANK3, ANKRD40, AP1S1, APOOL, ARF1, ARF3, ARHGAP19, ARHGAP32, ARHGEF25, ARPC4, ARPC5, ASCC1, ASTN2, ATP2B4, ATP5ME, ATP5MK, AVPI1, B4GALT5, BCL2L11, BID, BIK, BNIP3L, BOLA2, BPGM, BPTF, BRD7, CA2, CAPZB, CASP8, CAVIN3, CCDC61, CCKAR, CCNB1IP1, CCNI, CCR9, CCT5, CD180, CD3D, CD52, CD53, CD8A, CDC34, CDC42, CDK14, CDKN1B, CDO1, CEMP1, CENPH, CEP41, CHCHD3, CHPF, CHRNB3, CHSY1, CLEC12A, CNPY4, COMMD4, COMMD6, COX17, COX6B2, CRABP2, CREBBP, CST9, CTIF, CTNNA1, CUEDC2, CWC15, CXCL10, CYP11A1, CYP26B1, CYP2D6, DDB1, DDX52, DLEC1, DMKN, DNAJA4, DNAJB14, DNAJC7, DNTTIP1, DPM3, DRG1, DSTYK, DTNBP1, DUS1L, DUSP2, DYM, E2F2, E2F4, ECM2, EGR3, EID2, EIF1B, EIF4EBP2, ELP2, ENPP3, EPC1, ERH, ERVW-1, ESAM, ESRP2, EWSR1, EXOSC1, F13A1, F2RL1, FABP5, FADS1, FAM76B, FBXO33, FBXW8, FCER1A, FCER1G, FCGR1A, FCGR2A, FGB, FKBP5, FOXO3, FRAS1, FRAT1, FRAT2, FXYD7, GALK1, GDAP1L1, GFI1B, GIGYF2, GLI4, GNAL, GNL2, GNL3, GOLM1, GPRIN3, GRK3, GSK3A, GSPT1, GSTT1, GUK1, GYS2, H1-2, H2BC21, H2BC5, H4C3, H4C8, HADHB, HBG1, HBG2, HEATR3, HERC1, HERC2, HFE, HINT2, HIP1, HIPK2, HLA-DQB1, HLX, HMGN2, HNRNPA0, HSDL1, HUWE1, ICAM3, IFT27, IFT52, IFT81, IGFBP7, IGHMBP2, IL1RN, IL4R, ILF2, IP6K1, IRF5, ITPRIP, IVD, JCHAIN, KBTBD6, KDM5C, KIAA0319, KIAA0753, KIF11, KLF13, KLF6, KRAS, KRR1, KRT1, KRTAP19-7, KRTAP9-4, KRTCAP3, LAMP2, LCP1, LEAP2, LETM2, LILRB4, LIMS1, LINGO2, LITAF, LMBRD2, LMNA, LNPK, LPCAT1, LPIN2, LPL, LRBA, LRFN3, LRRC25, LRRFIP2, LRSAM1, LSM11, LY96, LYL1, LYPD2, LZTFL1, MAD2L1BP, MAP1LC3B, MAP4K4, MAP7, MARF1, MAST2, MBNL3, MDP1, MEIS1, MEOX1, METTL16, MFAP1, MICA, MKRN1, MMD, MNDA, MRPL1, MRPL23, MRPL27, MRPL33, MRPL39, MRPS17, MRPS22, MRPS23, MS4A6A, MSI2, MSL3, MTIF2, MTPN, MXI1, MYADM, MYL5, MYSM1, NAF1, NAP1L4, NBPF12, NCOA1, NCOA4, NDUFA9, NDUFS3, NECTIN1, NF1, NFE2, NGDN, NICN1, NIPAL1, NLGN2, NLN, NOSIP, NOXA1, NR2C2, NUAK2, NUDT13, NUDT2, NUMB, NXT2, OAS1, OAZ3, ODAD4, ODF2L, OLA1, OPA3, OR2T33, ORAI2, ORC3, ORM1, ORMDL3, OSBPL6, OTUD1, OVGP1, PAG1, PAK2, PARD6B, PARP2, PCBP2, PCDHGA10, PCNX1, PCTP, PDCD2, PDCL, PDE8A, PDSS1, PEF1, PEX11A, PHPT1, PI16, PIKFYVE, PIM1, PJA2, PLA2G10, PLIN3, PNLDC1, POC1B, POLE4, POLG, PPM1D, PPP1R3D, PPP3R1, PPP5C, PPP6R2, PRKD3, PRUNE1, PSMB7, PSMF1, PTBP3, PTCRA, PTPN1, PTPRM, PTPRN, PTRH2, PUM1, PYM1, RAB31, RAB7A, RAB8A, RAC2, RAD50, RALB, RANBP6, RAP1GAP, RAP2B, RARS1, RARS2, RASSF2, RBBP6, RCAN2, RCSD1, REPS2, RETREG3, RETSAT, RHCE, RHD, RHOA, RIMS1, RNASE2, RNF123, RNF139, RNF141, RPA1, RPA4, RPAIN, RPF2, RPL10A, RPL12, RPL24, RPL27, RPL35, RPL39, RPLP0, RPRD2, RPS10, RPS14, RPS15A, RPS17, RPS21, RPS25, RPS4Y1, RPS5, RPS6KA3, RRP7A, RUNDC3A, S100A12, SAP130, SARNP, SCFD1, SCRN1, SCYL1, SDSL, SEC11A, SEC14L1, SECTM1, SELL, SERPINC1, SERTAD2, SGPL1, SH3BGRL, SHOC2, SIGLEC10, SIRPA, SKA2, SKIC8, SLC10A2, SLC25A19, SLC25A39, SLC25A46, SLC25A53, SLC36A4, SLC39A8, SLC45A3, SLC6A15, SLC6A6, SLF1, SNRK, SNRNP40, SNRPB2, SNRPD2, SNX31, SNX33, SOD1, SOSTDC1, SPATA2L, SPATA7, SPHKAP, SPRY2, SSB, SSH2, SSRP1, STAR, STK40, STN1, STXBP5, SUGT1, TACC3, TAF1B, TAGLN2, TALDO1, TATDN3, TBC1D9, TCAF2, TEAD2, TENM2, TGFBR2, TGM2, TIMM22, TLR7, TMC7, TMED9, TMEM11, TMEM161A, TMEM42, TMOD1, TNFRSF14, TNFRSF8, TNFRSF9, TNIP1, TOMM7, TOR1B, TPRKB, TRA2A, TRAPPC2L, TRAPPC4, TRAPPC8, TRIB1, TRIM39, TRIM69, TRIML1, TRIOBP, TSC22D1, TSG101, TSPYL5, TTC1, TTC28, TUBA1A, TUBB1, U2SURP, UBAP1, UBE3B, UBXN10, UFSP2, UPF3B, UPK1A, USF3, USP38, USP45, USP6NL, VDR, VIPR1, VPS4B, WASF3, WBP2, WDR26, WDR74, WIPI2, WLS, WNK3, WNT5B, XPR1, XRCC6, YBX3, YPEL2, YPEL3, YWHAB, ZFP36L1, ZFYVE21, ZMYND19, ZNF106, ZNF264, ZNF346, ZNF354A, ZNF45, ZNF613, ZNF623, ZNF672, ZNF740, ZNF76, ZNF827, ZNG1E, ZRANB1, ZXDA

Column: pone.0014176.s004.xls-Comparison-Comparison_of_overlap_of_results_from_the_companion_study_and_our_study
Genes (685): ABCC4, ABCF3, ABI1, ACAD11, ACAT1, ACSL1, ACTB, ACTR2, ADIPOR1, ADSL, AEBP1, AFF4, AGO1, AHCTF1, AHSA1, AK2, ALDH5A1, ALOX5AP, AMDHD2, AMMECR1L, ANKDD1A, ANTXR2, ANXA1, AP1S1, APEX1, APH1A, APIP, APOOL, AQP9, ARF1, ARF3, ARHGAP30, ARMCX4, ARPC5, ARV1, ASCC1, ASF1B, ASPRV1, ATG2A, ATP5ME, ATP5MF, ATP5MG, ATP5PB, ATP5PD, ATP5PF, ATP5PO, ATP6V0C, ATP6V1A, BASP1, BATF, BAX, BCCIP, BEX2, BICRAL, BID, BMP2K, BMP6, BNIP3L, BOLA2, BOLA3, BPGM, BRF2, BRIX1, BTG2, CA2, CACNA1I, CALML4, CAP1, CASC3, CCDC32, CCDC59, CCDC71, CCNB1IP1, CCNG2, CCNI, CCT2, CD160, CD300LF, CD3D, CDC34, CDC42, CDC42SE1, CDK19, CDKN1B, CDKN1C, CDKN2C, CDKN2D, CEBPB, CENATAC, CENPV, CERS2, CHAD, CHMP2A, CHPF, CHPT1, CHSY1, CINP, CISD1, CKS1B, CLASRP, CLDN14, CLEC2D, CLNS1A, CLTC, CNPY2, COA3, COMMD1, COMMD3, COPS4, COPS5, COQ5, CORO1A, CORO1C, COX17, COX4I1, COX5B, COX6A1, COX7A2, COX7C, CRBN, CREBBP, CTAGE6, CTDSP2, CTNNA1, CTSZ, CWF19L1, CYP11A1, DARS1, DAZAP2, DCAF12, DCTN6, DDX50, DEDD2, DISC1, DLST, DNAJA1, DNAJA4, DNAJC7, DNAJC8, DNAJC9, DPF2, DPM1, DPM3, DPY30, DRAP1, DRG1, DSTYK, DUSP8, DYNC1I2, DYRK1A, EBNA1BP2, EEF1B2, EEF1D, EEF1G, EFHD2, EIF1, EIF1B, EIF2B4, EIF3D, EIF3E, EIF3H, EIF4A1, EIF4EBP2, ELOVL5, ELP2, EMG1, ENSA, EPB41, EPC1, ERH, ERP27, ESAM, ESD, ETS2, EXOSC1, F11R, F13A1, F2RL1, FAAH2, FABP5, FAM117A, FAU, FBXO7, FCER1A, FCGR2A, FKBP5, FLI1, FOXO4, FRAT1, FRAT2, FTL, FYB1, GABARAPL2, GALM, GAPVD1, GFI1B, GIMAP7, GNAS, GNG2, GNL2, GNL3, GP6, GPX7, GSPT1, GSTK1, GSTO1, GTF2F2, GTF2H5, GTF3A, GYPB, H1-2, H2AZ1, H2BC12, H2BC21, H2BC5, H3-3A, H4C3, HADHB, HAGH, HBB, HDDC2, HEATR3, HEMGN, HERC2, HINT1, HINT2, HIVEP1, HK1, HKDC1, HLA-DQB1, HLA-DRB1, HLA-DRB5, HLA-E, HNRNPK, HS1BP3, HSP90AA1, HSPA1A, HSPE1, HYLS1, IAH1, ICAM3, IDS, IFI27L2, IFITM2, IFNA7, IFNGR2, IGBP1, IL23A, ILF2, IMMP2L, INPP4B, IP6K1, ISCA1, ITGB5, ITIH4, JARID2, KDM8, KIAA0513, KLF13, KLF2, KLRB1, KRAS, KRR1, LAMP2, LGALS1, LGI4, LIMS1, LITAF, LPCAT1, LPIN2, LRRC25, LSM11, LSM5, LSM7, LYN, MAGOH, MANF, MANSC1, MAP1LC3B, MAP4K4, MAP7, MAPK3, MARCKS, MARCO, MARF1, MAU2, MBNL3, MCL1, MDH1, MDP1, MED10, MED19, MED25, METAP2, METTL16, MFHAS1, MICOS13, MITD1, MKRN1, MPP1, MRFAP1L1, MRPL11, MRPL14, MRPL2, MRPL21, MRPL23, MRPL24, MRPL27, MRPL33, MRPL35, MRPL36, MRPL39, MRPL40, MRPL43, MRPL45, MRPL51, MRPL54, MRPL55, MRPL58, MRPS10, MRPS15, MRPS18C, MRPS21, MRPS22, MRPS23, MRPS24, MRPS33, MRPS7, MS4A6A, MSL3, MTIF2, MTPN, MXD1, MXI1, MYADM, MYLK, NAE1, NAP1L4, NAPB, NCF2, NCOA1, NCOA4, NDEL1, NDUFA1, NDUFA13, NDUFA8, NDUFAF2, NDUFB11, NDUFB2, NDUFB7, NDUFS3, NDUFS4, NDUFS5, NDUFV2, NEDD9, NF1, NFE2, NFYC, NGDN, NINJ1, NLGN2, NLRP8, NME1, NME1-NME2, NOP53, NOSIP, NPTN, NR3C1, NSA2, NSMCE4A, NUAK2, NUCKS1, NUDT2, NUMB, NUP37, NUP43, OCIAD2, ODF2L, OR2T33, ORMDL3, OSBPL2, OTUD1, OVGP1, PAK2, PANX2, PARK7, PARP2, PCBP1, PCBP2, PCMT1, PCTP, PDIA5, PDPK1, PDSS1, PECAM1, PELI2, PGD, PHB2, PHF2, PHOSPHO1, PICALM, PIGF, PILRA, PIM1, PITPNA, PLCG2, PLIN3, PLRG1, POGLUT1, POLE4, POLR1C, POLR1E, POLR3A, POLR3GL, POMP, POR, PPHLN1, PPIL3, PPM1D, PPP1R18, PPP3R1, PPP6R2, PRCP, PRDX1, PREX1, PRICKLE4, PRKCB, PSAP, PSMA3, PSMA6, PSMB1, PSMB6, PSMB7, PSMC2, PSMC6, PSMD6, PSMF1, PSMG1, PSMG3, PTBP3, PTCH1, PTPRCAP, PTRH2, PWP1, PYM1, RAB11FIP1, RAB1A, RAB21, RAB34, RAB5A, RAB7A, RAC1, RAC2, RAD50, RARS1, RARS2, RASGRP2, RASSF2, RASSF5, RBBP6, RBM39, RCSD1, REC8, RHD, RHOA, RHOB, RIOK2, RIOK3, RNF123, RNF141, RNF7, RPA3, RPA4, RPAIN, RPF2, RPL10A, RPL11, RPL12, RPL13, RPL13A, RPL17, RPL24, RPL27, RPL30, RPL32, RPL35, RPL35A, RPL36, RPL36AL, RPL39, RPL4, RPL41, RPL6, RPL9, RPLP0, RPS10, RPS13, RPS14, RPS15A, RPS17, RPS18, RPS20, RPS21, RPS25, RPS27, RPS27A, RPS29, RPS3, RPS5, RPS6, RPS6KA3, RPS9, RRP7A, RSL1D1, RWDD1, RXRA, S100A8, SAP130, SARNP, SCFD1, SCYL1, SDF2L1, SEC11A, SEC11C, SEC14L1, SEC61G, SELENOS, SERPINA1, SERTAD2, SGK1, SH2D3C, SH3BGRL, SHLD2, SHOC2, SIGLEC10, SIRPA, SIRPB1, SKIC8, SLBP, SLC25A37, SLC25A39, SLC25A51, SLC2A3, SLC35A2, SLC6A8, SMNDC1, SMUG1, SNAP23, SNAP29, SNRNP70, SNRPB2, SNRPD2, SNRPF, SNRPG, SNX15, SNX2, SNX30, SNX33, SNX8, SOAT1, SOD1, SOD2, SRF, SRP14, SRP19, SS18L2, SSBP1, SSBP2, SSR4, STAU1, STK10, STK16, STK4, STK40, STOML2, STRADB, STX11, STXBP5, SULF2, TACC1, TAF15, TAGLN2, TAL1, TALDO1, TAS2R38, TBC1D9, TBCE, TCEAL4, TCEAL8, TENT5C, TFDP1, TFPT, TGFA, TGFBR2, TGM2, TIMM10, TIMM23, TLE3, TM9SF2, TMBIM1, TMC7, TMCC2, TMCO1, TMED9, TMEM126A, TMEM138, TMEM158, TMEM208, TMEM60, TMOD1, TMPRSS15, TMSB10, TNFRSF10B, TNIP1, TNS1, TOMM7, TOR1AIP1, TPRKB, TRA2A, TRAPPC2L, TRAPPC4, TREML2, TRIAP1, TRIB1, TRIML1, TRIOBP, TRIP12, TSC22D1, TSG101, TSPAN1, TST, TTC1, TTC14, TTC17, TTC19, TUBA1A, TUBB1, TXNIP, UBAP1, UBE2D3, UBE2H, UCHL3, UCK1, UPF3B, UQCRFS1, UQCRH, UQCRQ, USP38, USP6NL, UTP11, UXT, VCL, VDAC3, VIM, VIPR1, VPS35, VPS37C, WAC, WASHC3, WBP2, WDR12, WDR26, WDR33, WDR70, WDR74, WIPF1, WIPI1, WNK1, YBX3, YIPF3, YPEL3, YWHAG, ZBTB40, ZCCHC17, ZDHHC18, ZFP36, ZFP36L1, ZMIZ1, ZMYND19, ZNF213, ZNF32, ZNF33B, ZNF346, ZNF740, ZNHIT3

Column: pone.0014176.s004.xls-Comparison-Unnamed_4
Genes (202): ABI1, ACSL4, AEBP1, ALDH5A1, ANKRD13D, APOOL, ARF3, ARPC5, ASAP3, ASCC1, ATP1B2, ATP5ME, ATP5PB, ATP5PF, ATP5PO, BCCIP, BOLA2, CACNA1I, CALML4, CBX6, CCDC71, CD3D, CELF1, CISD1, CLEC2D, CNPY2, COA3, COX17, COX5B, CTAGE6, CTSS, CWF19L2, DAD1, DARS1, DLST, DNAJA1, DNAJC7, DNAJC8, DNAJC9, DRG1, DUSP8, EEF1D, EIF1B, EIF3D, ELP2, EMG1, ENSA, EPC1, EXOSC1, F2RL1, FAU, FBXO33, FCER1A, GALM, GIMAP7, GNL2, GTF2H5, H4C3, HADHB, HERC2, HLA-DQB1, HLA-DRB1, HLA-DRB5, HSP90AA1, HSPE1, HYLS1, ILF2, IRF5, ITIH4, ITM2A, KIAA0319, L2HGDH, LAMP2, LSM11, LSM5, LZIC, MAP1LC3B, MDH1, MDM4, METAP2, METTL16, MFHAS1, MITD1, MOCS2, MRPL33, MRPL36, MRPL51, MRPL58, MRPS10, MRPS22, MRPS24, MRPS33, MRPS7, MSL3, MTPN, NAP1L4, NCOA4, NDUFA1, NDUFA13, NDUFB7, NDUFS3, NDUFS5, NEMF, NF1, NGDN, NLRP8, NME1, NSA2, NUP37, PARK7, PCTP, PDE7A, PHKA2, PJA2, PLRG1, POLR1C, POLR2C, POLR3GL, POMP, PPHLN1, PPP1R9B, PPP3R1, PPP6R2, PRDX1, PSMB7, PSMC2, PTPRCAP, PWP1, RAB12, RARS1, RASSF2, RBBP6, RBM39, RCSD1, RHOA, RIOK2, RNF141, RPA3, RPA4, RPAIN, RPF2, RPL12, RPL32, RPL36AL, RPL6, RPS13, RPS14, RPS20, RPS25, RPS27A, RPS29, RPS4X, RPS5, RRP7A, SCFD1, SDF2L1, SEC11A, SEC14L1, SELENOS, SH3BGRL, SHOC2, SIGLEC10, SLC25A39, SNRPB2, SNRPD2, SNX33, SOD1, SRP14, SSB, SSBP2, SSR4, STOML2, SUGT1, TAF15, TALDO1, TCEAL8, TIMM10, TIMM22, TMED9, TRA2A, TRAPPC2L, TRAPPC4, TRIOBP, TRIP4, TTC1, TTC17, TTC5, UCHL3, UCK1, UPF3B, UQCRH, USP38, VDAC3, WDR33, WDR74, YBX3, YPEL3, ZFP36L1, ZMYND19, ZNF346, ZNF652, ZNF740

Column: pone.0014176.s004.xls-Comparison-Unnamed_8
Genes (470): ACTB, ACTR2, ADD1, ADGRE3, ADIPOR1, AFF4, AFTPH, AHCTF1, ALAS2, ALDH5A1, ALOX5AP, ALPL, AMDHD2, ANKDD1A, ANO6, ANTXR2, ANXA1, AP1S1, APEX1, APH1A, ARF1, ARF3, ARHGAP19, ARHGAP30, ARPC5, ARV1, ASCC2, ATP5PD, ATP5PF, ATP5PO, ATP6V0C, ATP6V1F, ATXN1, AVIL, B4GALT5, BASP1, BCL2L1, BICD2, BICRA, BICRAL, BMP2K, BNIP3L, BOLA2, BPGM, BRF2, CA2, CACNA1I, CASC3, CAVIN3, CCDC59, CCDC71, CCNB1IP1, CCNI, CD3D, CD44, CD52, CDC34, CDC42, CDK19, CDKN2C, CEBPB, CERS2, CHAD, CHPT1, CHST15, CHSY1, CINP, CLNS1A, CLOCK, CNN2, COMMD1, COMMD3, CORO1C, COX4I1, COX5B, COX6A1, COX7A2, CREBBP, CRKL, CTCF, CTDSP2, CTNNA1, CTSZ, CYP27A1, DCAF12, DCAF6, DISC1, DLST, DMRTB1, DNAJA4, DNAJC7, DPF2, DPM3, DPY30, DSTYK, DUSP16, DYRK1A, DYSF, E2F2, EEF1D, EEF1G, EEPD1, EGR3, EHD1, EIF1, EIF1B, EIF2AK1, EIF3G, EIF4A1, EIF4EBP2, ELL, ENSA, EPB41, EPC1, ERH, ESAM, ESD, ETS2, FAAH2, FAM117A, FASN, FAU, FBXO7, FBXW8, FCGR2A, FKBP5, FOS, FOXN3, FOXO3, FOXO4, FRAT1, FRAT2, GABARAPL2, GIGYF2, GMEB2, GNAS, GNL2, GP6, GPER1, GSPT1, GSTK1, GSTO1, GYPB, GYPE, H2BC21, H2BC5, H4C3, HADHB, HAGH, HBB, HBG1, HBG2, HEATR3, HEMGN, HERC1, HERC2, HINT1, HINT2, HIVEP1, HK1, HNRNPK, HPS1, HSPA1A, HYLS1, ICAM3, IDS, IFNGR2, IGF2BP2, IP6K1, ISCU, ITGB5, JAZF1, KIAA0513, KLF13, KLF2, KRT1, LAMP2, LASP1, LGALS1, LILRB3, LIMS1, LITAF, LPCAT1, LRRC25, LSM7, LYL1, LYN, MAGOH, MANSC1, MAP1LC3B, MAP2K3, MAP4K4, MAPK3, MARCKS, MARCO, MARF1, MBNL3, MBP, MDP1, MED19, MED25, METAP2, MFAP1, MICOS13, MITD1, MKRN1, MOB3A, MPP1, MRPL11, MRPL23, MRPL24, MRPL27, MRPL36, MRPL43, MRPL54, MRPL58, MRPS10, MRPS15, MRPS22, MRPS23, MRPS33, MS4A6A, MSI2, MTMR3, MTPN, MXI1, MYADM, MYH9, MYL5, MYLK, NAE1, NAPB, NCOA1, NCOA4, NDEL1, NDUFA13, NDUFAB1, NDUFB2, NDUFB7, NDUFS3, NEDD9, NEO1, NFE2, NME1-NME2, NME3, NOMO2, NPEPL1, NPL, NSMCE4A, NUAK2, NUDT2, NUMB, ODAD4, ODC1, OR2T33, OSBP2, OSBPL2, OVGP1, PAK2, PARK7, PARL, PCBP1, PCBP2, PDCD2, PDSS1, PDZD8, PECAM1, PELI2, PGD, PHB2, PHF21A, PHF5A, PHOSPHO1, PICALM, PIM1, PIP4K2A, PITPNA, PLCG2, PLIN3, POLE4, POLR1C, POLR3GL, POP1, POR, PPIE, PPP1R18, PPP3R1, PPP6R2, PRCP, PRICKLE4, PROK2, PRUNE1, PSAP, PSMA5, PSMB1, PSMB7, PSMC2, PSMF1, PTBP3, PTK6, PYM1, RAB11FIP1, RAB22A, RAB2B, RAB34, RAB3IL1, RAB7A, RAC1, RAC2, RAP1GAP, RASSF5, RBBP6, RBM38, RCSD1, REC8, RHCE, RHD, RHOA, RIOK3, RNASE2, RNF123, RNF141, RNF149, RPA1, RPA3, RPAIN, RPF2, RPL10A, RPL11, RPL12, RPL24, RPL27, RPL30, RPL35, RPL35A, RPL39, RPL4, RPL41, RPL6, RPL9, RPLP0, RPS10, RPS13, RPS14, RPS17, RPS18, RPS20, RPS21, RPS25, RPS27, RPS29, RPS3, RPS5, RPS6, RPS9, RPSA, RRP7A, SAFB, SEC14L1, SEC61G, SELENBP1, SELENOI, SERTAD2, SGK1, SH2D3C, SHLD2, SIAH2, SIGLEC10, SIRPA, SLC20A2, SLC22A4, SLC25A37, SLC25A39, SLC25A44, SLC2A3, SLC45A4, SLC6A8, SLC7A5, SMOX, SNCA, SNRNP70, SNRPB2, SNRPD2, SNRPF, SNX15, SNX3, SOAT1, SOD1, SS18L2, SSBP1, SSR4, STAT3, STAU1, STK10, STK16, STK4, STOML1, STRADB, SULF2, SVIL, TACC1, TAGLN2, TAL1, TALDO1, TBC1D14, TBC1D9, TCEAL8, TENT5C, TFDP1, TFPT, TGFA, TGFBR2, TGM2, TIMM10, TIMM23, TLE3, TLN1, TMC7, TMCC2, TMED9, TMEM134, TMEM158, TMEM208, TMEM86B, TMOD1, TNIP1, TNS1, TPM1, TPRG1L, TRAPPC2L, TREML2, TRIB1, TRIM58, TRIML1, TSC22D1, TSG101, TSPAN1, TTC17, TTC19, TUBA1A, TUBB1, UBAP1, UBB, UBE2H, UQCRFS1, USP38, VIM, VPS35, VPS37C, VWCE, WDR26, WIPF1, WIPI1, WNK1, XK, YBX1, YBX3, YIPF3, YPEL2, YPEL3, ZFP36L1, ZMIZ1, ZMYND19, ZNF106, ZNF217, ZNF524, ZNF740, ZNF746, ZNHIT3, ZRANB1

Column: pone.0014176.s004.xls-Comparison-Unnamed_12
Genes (71): ACTR6, ANXA1, ASCC1, ATP5PD, ATP5PF, BID, CCDC59, CD3D, DARS1, DEDD2, DLST, EEF1B2, EEF1D, EIF3H, ELP2, FAAH2, FAU, FCER1A, GAS6, GIMAP7, GTF3A, H2BC5, HADHB, HERC2, HINT1, HLA-DRB1, HLA-DRB5, LINGO2, LSM7, MAP1LC3B, MARCO, METAP2, MFHAS1, MRPL1, MRPL13, MRPS22, MRPS23, MRPS33, NINJ1, NLGN2, NUDT2, PDAP1, POLR1E, POLR3GL, PSMC2, PSMG1, PYM1, RARS1, RPAIN, RPL17, RPL30, RPL35, RPL35A, RPL39, RPL4, RPL6, RPL9, RPS10, RPS17, RPS18, RPS3, RPS6, SKIC3, SNRPD2, SNX2, SS18L2, TCEAL8, TRAPPC4, TRIOBP, TUBA1A, ZBTB16
